Paper: PMC5896562 (part 29 of 67)
Gene lists read by software from the paper's tables and supplementary files (Rummagene). Names were converted to human gene symbols, whatever the organism studied; row order is not kept.

Column: NIHMS882515-supplement-Supp_Table_4.xlsx-GSEA_Genesets_Analyzed-GLUD1
Caption: to annotate differentially enriched biological pathways (Fig. 2b, c, Extended Data Fig. 4, and **Supplementary Table 4a–f**)
Genes (1198): AAMP, ABCF1, ABI2, ACACA, ACACB, ACADSB, ACBD4, ACD, ACLY, ACO1, ACOT7, ACP2, ACTB, ACTN1, ACTN4, ACVR1B, ACVR2B, ADAM10, ADAM23, ADCY9, ADI1, ADK, ADM, ADRM1, AEBP1, AGGF1, AGPAT5, AHNAK2, AIFM1, AIFM2, AIG1, AK1, AKAP13, AKAP5, AKR1A1, AKR1B1, ALDH18A1, ALDH1B1, ALDH3A1, ALDH6A1, ALDH7A1, ALDH8A1, ALDOC, ALG12, ALKBH1, AMACR, AMOT, AMT, ANG, ANKRD40, ANKRD46, ANKRD50, ANO5, ANP32B, ANTXR1, ANTXR2, AP1B1, AP1S2, AP2B1, APAF1, APBB2, APLP2, APPL2, APTX, ARCN1, ARFGEF3, ARHGAP11B, ARHGAP26, ARHGAP35, ARHGEF11, ARHGEF2, ARID2, ARID5A, ARID5B, ARL6, ARL6IP5, ARMC8, ARMCX2, ARPC1A, ARSG, ASF1B, ASNS, ASPH, ASRGL1, ATAD2, ATF2, ATF4, ATG3, ATG9B, ATM, ATP1A1, ATP2A2, ATP5F1A, ATP5F1C, ATP6V0A1, ATP6V0D1, ATP7B, ATRN, ATXN1, ATXN2L, ATXN3, AURKA, B3GALT6, B4GALT1, B4GALT6, BAD, BAG1, BAG3, BATF3, BBLN, BCAN, BCKDHA, BCL10, BCR, BFAR, BICC1, BICD2, BID, BIRC5, BLOC1S1, BMP2, BMP6, BMPR1B, BNIP1, BNIP2, BNIP3, BNIP3L, BOLA1, BPTF, BRCA1, BRD7, BTN3A2, BUB3, BZW1, C1GALT1, C1R, C1orf198, C1orf21, CA12, CACNA2D1, CACYBP, CADM1, CADPS2, CALM2, CALM3, CALU, CAND1, CANX, CAP1, CAPN2, CAPZA2, CAPZB, CARD10, CASP3, CASP8, CAST, CAV2, CBLB, CBLL1, CBR1, CCDC14, CCDC85B, CCDC88A, CCDC93, CCNA2, CCNB1IP1, CCNB2, CCNC, CCNE1, CCNK, CCNL2, CCNT2, CCNYL1, CCSER2, CCT4, CCT5, CD200, CD207, CD276, CD46, CD47, CD55, CD68, CD81, CD82, CD99L2, CDC25B, CDC27, CDC5L, CDC7, CDCA7, CDCA7L, CDH1, CDH13, CDH24, CDK1, CDK16, CDK4, CDK5RAP3, CDKN1A, CDKN1B, CDKN1C, CDKN2B, CDS1, CEBPB, CELF2, CELSR2, CENPE, CENPK, CEP20, CEP68, CEP70, CFL1, CFL2, CFLAR, CHCHD5, CHD1, CHDH, CHMP1A, CHMP2A, CHST11, CHST12, CHST15, CHUK, CITED2, CKMT1A, CLDN15, CLDN7, CLDND1, CLEC16A, CLNS1A, CLTA, CNIH2, CNOT4, COL18A1, COL9A1, COX10, COX15, COX8A, CPEB4, CPM, CPSF2, CPVL, CREG1, CRIM1, CRIP1, CRYAB, CSF1, CSK, CST3, CSTF1, CTBP2, CTNNB1, CTPS1, CTSF, CTSL, CUL4B, CXCR4, CXXC4, CYB561, CYB5A, CYBRD1, CYP27A1, CYTH1, CYTL1, DAB2, DAB2IP, DBNDD1, DCAF10, DCT, DCTPP1, DDAH1, DDIT4, DDR1, DDT, DDX23, DEGS1, DELE1, DGCR2, DGKE, DHCR7, DHFR, DHRS1, DHRS2, DHX33, DIPK1A, DLAT, DLG5, DMTF1, DNAH9, DNAJA1, DNAJB14, DNAJB2, DNAJB9, DNAL1, DNASE1L1, DNLZ, DPY19L1, DPYSL3, DTD2, DTYMK, DUSP7, DYNLL1, DYRK1A, E2F1, E2F4, EAF1, ECI2, ECPAS, ECT2, EFEMP2, EFNB2, EGR1, EHD1, EIF2A, EIF2AK3, EIF2B3, EIF2S2, EIF3C, EIF3J, EIF3L, EIF4A3, EIF4EBP1, EIF5, ELF1, ELMOD3, EMC8, EMD, EMP3, ENDOG, ENPP3, ENPP4, ENPP5, EPB41L5, EPHB3, EPS8, ERBB3, ERBIN, ERCC1, ERCC5, ERG28, ERO1A, ERO1B, ERRFI1, ETFDH, ETNK1, ETNPPL, EXO1, EXOC2, EXOC5, EZH1, EZR, F11R, F12, FABP5, FABP7, FADS1, FAF1, FAM174B, FAM193A, FAM50A, FANCG, FARSA, FBLN1, FBP1, FBXL3, FBXO31, FGD6, FLNA, FMR1, FNIP2, FOCAD, FOS, FOSB, FOSL1, FRMD4A, FST, FTH1, FUCA1, G2E3, GABRA3, GABRQ, GAD1, GADD45A, GALNT5, GAS1, GAS2, GATAD1, GGA2, GID4, GINS2, GJB2, GJC1, GLDC, GLRX, GLYR1, GM2A, GNA13, GNAI2, GNAI3, GNB1, GNB2, GNB4, GNG11, GNG2, GNS, GOLPH3, GPR157, GPR160, GPSM2, GRIK2, GRK5, GRN, GRPEL1, GRSF1, GSDME, GSK3B, GSR, GSS, GSTA1, GSTM2, GTF2H1, GTF2I, GTPBP8, GUCY1B1, H2AC17, H2BC11, H3-3B, H3C6, H4C1, H4C3, HADHB, HAS2, HAUS6, HBD, HCLS1, HDAC2, HDAC8, HECTD4, HERC1, HERC5, HES1, HIVEP2, HJURP, HK1, HLA-DPA1, HLA-E, HMBOX1, HMCES, HMGA1, HMGB2, HNRNPC, HNRNPH3, HNRNPUL1, HOOK2, HOXA10, HOXA11, HS6ST2, HSBP1, HSD17B6, HSF2, HSP90AA1, HSPA1A, HSPA2, HSPD1, HSPH1, IARS1, ICAM1, ICAM2, ID2, ID3, IDH2, IFI27L2, IFIH1, IFITM1, IFNGR1, IGF1R, IGF2R, IGFBP5, IKBKG, IL4R, IL6ST, ILF3, IMPACT, INF2, ING1, IPMK, IRF4, IRS1, ISG15, ITCH, ITGA1, ITGA2, ITGA4, ITGA5, ITGA7, ITGB3BP, ITGB5, ITPR2, ITPR3, JAG1, JAK1, JUN, JUNB, KANK2, KAT6A, KAT6B, KATNBL1, KAZN, KCNB2, KCNN2, KDELR2, KDM5B, KDM5C, KHSRP, KIF2C, KIF5B, KIF9, KIFC1, KIFC2, KLF10, KLF4, KLF6, KLK6, KNTC1, KPNA4, KPNA6, KRAS, KRT10, KRT18, KRTCAP2, LAMP2, LATS1, LDLR, LGALS8, LIFR, LIMK2, LIMS1, LITAF, LMNA, LMO4, LONP1, LONP2, LOXL2, LOXL3, LRP3, LSM3, LSS, MACIR, MAD1L1, MAD2L1, MAFF, MAGEA6, MAMDC2, MANEA, MAOA, MAP1B, MAP2, MAP2K1, MAP2K6, MAP3K13, MAP3K5, MAP3K7, MAP6, MAPK12, MAPK13, MAPK8, MAPKAP1, MAPKAPK5, MARCKS, MARF1, MATN2, MAX, MAZ, MB21D2, MBD2, MBP, MCAM, MCF2L, MCM10, MCM3, MCM4, MDFI, ME2, MECOM, MED13, MED4, MED8, MEIS1, MEPCE, MET, MFSD2A, MGAT1, MID1IP1, MITF, MLF2, MLST8, MMP16, MOCOS, MPHOSPH9, MPST, MR1, MRPS10, MSH2, MSL2, MT2A, MTMR14, MYB, MYBBP1A, MYH10, MYO6, NAA40, NADK, NAE1, NAGK, NALCN, NAMPT, NAP1L2, NAP1L3, NAP1L4, NASP, NAT9, NCAPG, NCBP1, NCK1, NCK2, NCKAP1, NCOA3, NCOA6, NDE1, NDFIP1, NDFIP2, NDRG1, NDRG2, NDST1, NDUFA1, NDUFA11, NDUFA13, NDUFAF4, NDUFB2, NDUFB3, NDUFS1, NECTIN3, NEMP1, NF1, NF2, NFKB2, NFKBIA, NFKBIE, NFS1, NHP2, NIBAN1, NICOL1, NIFK, NIPBL, NME1, NOC3L, NOD1, NOG, NOP16, NOP58, NOTCH2, NOTCH4, NPAS2, NPAT, NPTN, NR0B1, NR2F6, NRP2, NSDHL, NSF, NSMAF, NT5DC2, NTMT1, NUF2, NUP188, NUP214, NUP85, NUP98, OAF, OGA, OIP5, ORC4, OSTC, OXSR1, P2RX5, P2RX6, PA2G4, PABPN1, PAFAH1B1, PAG1, PAICS, PAIP2, PAK1, PAK2, PAPOLA, PAQR8, PARP1, PAWR, PCDH17, PCDH18, PCDH7, PCDH9, PCYT2, PDCD5, PDGFRA, PDIA3, PDK3, PDLIM4, PDP1, PDS5B, PEA15, PEX6, PEX7, PFDN6, PFKFB3, PGAM1, PGAP1, PGF, PHACTR1, PHACTR3, PHF10, PHF21A, PHKG2, PHLDA1, PHLDA2, PI4KA, PIGA, PIGM, PIGZ, PIK3C2B, PIK3CA, PIK3R1, PIK3R2, PIMREG, PIN1, PITPNA, PKIA, PKIG, PKM, PLAAT4, PLCG1, PLEC, PLEKHF2, PLLP, PLOD2, PLPP1, PLSCR1, PML, PMPCA, PMPCB, PNP, PNPLA8, PODXL, POLA1, POLD3, POLE, POLE2, POLG, POLR1C, POLR2D, POLR2F, POLR2K, POLR2L, POLR3K, POMGNT1, PPARD, PPARGC1B, PPAT, PPFIA4, PPID, PPIH, PPIP5K2, PPM1B, PPM1H, PPP1CB, PPP1R15A, PPP2CA, PPP2R2A, PPP2R5B, PPP6C, PRC1, PRDX4, PRDX6, PREX1, PRICKLE3, PRKACA, PRKAR2B, PRKCA, PRKCD, PRKCI, PRKDC, PROCR, PROM1, PRPF40A, PRPS1, PSAT1, PSEN1, PSEN2, PSIP1, PSMA7, PSMB2, PSMB6, PSMB9, PSMC2, PSMC4, PSMD12, PSMD3, PSMD7, PSMD8, PSMD9, PSME1, PSME2, PSME3, PSMG4, PTGDS, PTK2B, PTK7, PTPN13, PTPN21, PTPRK, PTTG1, PURB, PUS1, RAB29, RAB2A, RAB33A, RAB7A, RABAC1, RAC1, RAD1, RAD51, RAD51D, RAD54L, RALBP1, RALGDS, RAN, RAP2A, RARRES1, RASA1, RASSF4, RB1CC1, RBBP4, RBBP8, RBFOX1, RBL1, RBM12, RBM22, RBM7, RBM8A, RBPJ, RBX1, RCAN1, RCAN2, RCC1, RCN1, REEP6, REPIN1, RERE, RGR, RGS16, RGS2, RHBDD3, RHOBTB3, RHOC, RIBC2, RIC8B, RILPL1, RIPK2, RIPOR2, RLIG1, RND3, RNF115, RNF44, RNPC3, RO60, ROBO1, RPA3, RPA4, RPIA, RPL10, RPL22, RPL27A, RPL3, RPL35A, RPL36A, RPL39, RPS10, RPS11, RPS15, RPS20, RPS25, RPS4X, RPS5, RPS6KA3, RPS6KA4, RRM1, S100A1, S100A10, S100A11, SACK1D, SALL1, SCAMP1, SCUBE2, SDHC, SDHD, SEC14L1, SEC22A, SEL1L3, SELENOP, SELENOW, SELL, SEMA3B, SEMA7A, SERINC2, SERPINE2, SERPINH1, SET, SF3B1, SFPQ, SFT2D2, SGMS1, SH3BGR, SH3GLB1, SH3YL1, SHMT1, SHROOM1, SHROOM3, SIK3, SINHCAF, SIX5, SKA1, SKP2, SLBP, SLC16A1, SLC16A3, SLC16A4, SLC17A5, SLC18A1, SLC19A2, SLC1A4, SLC25A1, SLC25A36, SLC25A4, SLC26A4, SLC27A2, SLC31A2, SLC35D2, SLC38A1, SLC38A5, SLC43A2, SLC4A7, SLC7A1, SLC7A5, SLIT1, SLIT2, SLPI, SMAD9, SMARCA4, SMIM11, SMOX, SMURF1, SMYD5, SNRK, SNRNP40, SNRPA1, SNRPF, SNURF, SNX24, SNX29, SNX9, SOCS3, SOCS7, SOD1, SOD2, SON, SORBS3, SOS1, SPAG5, SPDL1, SPG21, SPG7, SPOCK1, SPTBN1, SQSTM1, SRC, SRCIN1, SRD5A1, SREBF1, SRGAP1, SRPK1, SRPK2, SRRM2, SRSF2, SRSF8, SSBP1, SSR4, ST6GALNAC6, ST7L, STARD3, STBD1, STC2, STING1, STK25, STOM, STOX2, STS, STT3B, STX5, STX6, STXBP3, STXBP6, STYXL1, SULT1A1, SUPT5H, SUPT7L, SWAP70, SYMPK, SYNPO, SYNRG, TAF1, TAF11, TAF1D, TAF1L, TAF5, TAF5L, TAF8, TAGLN, TALDO1, TAMM41, TAP1, TAX1BP3, TBC1D16, TBC1D24, TBC1D30, TBC1D31, TBC1D4, TBCK, TBL1X, TBX15, TCF12, TCF19, TCF4, TCF7, TCOF1, TDG, TEAD1, TEPSIN, TERF2, TFRC, TGFB2, TGFBR1, TGIF1, THNSL1, THRA, TIA1, TICAM1, TIGAR, TIMM17B, TIMM50, TIMMDC1, TIMP2, TIMP3, TINF2, TK2, TLCD1, TLE5, TLR2, TMED10, TMEM101, TMEM102, TMEM106B, TMEM139, TMEM151A, TMEM163, TMEM187, TMEM45A, TMEM63B, TMPO, TMX4, TNFRSF10B, TNFSF10, TNFSF13, TNPO2, TNRC6B, TOMM20, TOP2A, TP53, TPR, TPX2, TRA2A, TRAF3, TRAK1, TRAM1, TRAPPC2, TRIB3, TRIM13, TRIM21, TRIM22, TRIM36, TRIM38, TRIO, TRMT112, TRMT1L, TRPS1, TRPV4, TSC1, TSC2, TSC22D1, TSLIG3A, TSPAN13, TTC19, TTF2, TUBA1A, TUBG1, TUBGCP2, TXNRD3, TYMS, UBA3, UBA52, UBE2A, UBE2C, UBE2H, UBE2K, UBE2R2, UBE2T, UBL3, UBP1, UBR5, UCP2, UFD1, UGCG, UGDH, UNG, UPF3B, UQCRB, UQCRHL, USP1, VAMP1, VAMP2, VCL, VDAC3, VEGFA, VKORC1L1, VPS28, VPS37C, VPS41, VWA1, VWF, WASF2, WBP1L, WDR54, WFDC2, WIPF1, WLS, WNK1, WSB2, WWOX, WWTR1, XPC, XRCC4, XYLT1, YARS1, YJU2B, YRDC, YWHAZ, ZBTB45, ZDHHC16, ZEB1, ZFAND6, ZFP28, ZFP36, ZFP36L1, ZFYVE16, ZGPAT, ZMIZ2, ZMYND11, ZNF136, ZNF20, ZNF227, ZNF263, ZNF331, ZNF345, ZNF346, ZNF350, ZNF385B, ZNF410, ZNF473, ZNF506, ZNF576, ZNF600, ZNF638, ZNF703, ZNF768, ZNF8, ZNG1A, ZWINT, ZYX

Column: NIHMS882515-supplement-Supp_Table_4.xlsx-GSEA_Genesets_Analyzed-MCCC2
Caption: to annotate differentially enriched biological pathways (Fig. 2b, c, Extended Data Fig. 4, and **Supplementary Table 4a–f**)
Genes (1175): ABHD17A, ABI1, ABI2, ABL1, ACACA, ACAP2, ACO2, ACOT2, ACOX3, ACP2, ACSL4, ACTN4, ACYP1, ADAM23, ADAM9, ADAMTS1, ADAP1, ADCK2, ADCY7, ADD3, ADM, ADRA1A, AFDN, AGAP4, AGFG2, AGL, AGPAT4, AHI1, AHNAK, AK4, AKT1, ALDH3B1, ALDH7A1, ALDOC, AMIGO2, AMPH, ANG, ANKRD13C, ANKRD36, ANKRD49, ANP32A, ANXA2, ANXA7, AOPEP, AP2A1, APC, APOBEC3G, APOE, APP, ARCN1, ARFIP1, ARHGDIB, ARHGEF1, ARHGEF11, ARHGEF17, ARHGEF26, ARHGEF6, ARID5A, ARL4A, ARMC2, ARNT2, ARPC5, ARPP19, ARSB, ASAP1, ASIC4, ASNS, ASPH, ASPM, ATF3, ATF4, ATF5, ATF6, ATF7IP, ATG4C, ATG7, ATG9B, ATM, ATP10D, ATP1A1, ATP1B1, ATP2A3, ATP2B1, ATP2C1, ATP5F1D, ATP5PD, ATP5PO, ATP6V1C1, AUH, AURKB, B2M, B3GNT7, B4GALT5, BACH1, BAK1, BAP1, BARD1, BAX, BCAS2, BCKDK, BCL11A, BCL2, BCL2L1, BCL9, BDH2, BET1, BEX1, BHLHE40, BICD2, BID, BIK, BIRC2, BIRC5, BLOC1S4, BLTP2, BLVRA, BLVRB, BMAL1, BNIP1, BNIP3, BNIP3L, BPNT2, BRCA1, BRCA2, BRD3, BRD7, BRD8, BRI3BP, BRIP1, BST2, BTF3L4, BTG1, BUD31, BYSL, C1GALT1C1, C1orf54, C22orf39, CA2, CADM1, CALM3, CALML4, CALU, CAMKK1, CANX, CAPN1, CAPN3, CARD19, CARD8, CASP6, CASP8, CAVIN1, CBLB, CCAR1, CCDC174, CCDC34, CCDC6, CCDC85C, CCNA2, CCNB1, CCNB2, CCND1, CCNE2, CCNG2, CCT4, CD276, CD33, CD46, CD47, CD82, CDC20, CDC25A, CDC25B, CDC25C, CDC42, CDC42BPB, CDC42EP1, CDC45, CDC5L, CDC6, CDCA7, CDCA7L, CDH13, CDH2, CDK1, CDK17, CDK2AP1, CDK5RAP1, CDK7, CDKN2A, CDKN2D, CDKN3, CEBPG, CELF1, CEP41, CEP57, CETN3, CHAF1A, CHAF1B, CHEK1, CHIC1, CHMP4A, CHPT1, CHRAC1, CHST14, CHST15, CHST2, CIAO1, CKS1B, CLEC2D, CLK3, CLN8, CLPTM1L, CMTM3, CNDP2, CNKSR3, CNN2, CNPY3, COG2, COL11A1, COL16A1, COL4A6, COL9A2, COPB1, COPE, COQ9, CORO1C, CORO2A, CORO7, COTL1, COX18, COX4I1, COX6B1, CPD, CPEB2, CPSF2, CPT1A, CRABP2, CREB3L2, CREB5, CRELD1, CREM, CRIM1, CRK, CROT, CRY1, CSK, CSNK1G3, CSNK2A1, CSTF3, CTBP1, CTNNA1, CTNS, CTSB, CTSD, CTSF, CTSH, CTSL, CTSO, CUL1, CX3CL1, CYB561, CYB5B, CYBB, CYCS, CYP1B1, CYP27A1, CYP2J2, CYP2R1, DAB2, DAXX, DBT, DCAF15, DCLRE1A, DCP2, DCPH1, DCTN1, DCTN5, DCXR, DDAH2, DDB2, DDR2, DDT, DDX10, DDX3X, DECR1, DEK, DENND11, DEPDC1, DGAT1, DGKE, DGKZ, DHCR7, DHRS1, DHRS13, DIAPH3, DICER1, DIPK1A, DMPK, DMXL2, DNAJB9, DNAJC15, DNAJC19, DNAJC2, DNAJC4, DNALI1, DNER, DNMT1, DOK1, DOK4, DOK5, DOP1B, DRAM1, DSC2, DSN1, DTL, DTYMK, DUSP1, DVL1, E2F2, E2F3, E2F5, ECPAS, ECSIT, EDA2R, EDNRB, EEF1A1, EFHC1, EFNA3, EIF1AX, EIF1B, EIF2A, EIF4A3, EIF4E2, EIF5A, ELAPOR2, ELK3, ELMO1, ELOVL4, EMP2, ENDOD1, ENPP2, ENTPD5, ENTREP1, EP300, EPB41L5, EPHX2, EPRS1, EPS15, ERBIN, ERP29, ESPN, ETNK1, EVI2A, EXOSC2, EXOSC9, EXTL2, EZR, F11R, FAM120A, FAM174B, FAM3C, FANCA, FAXDC2, FBLL1, FBXO17, FCGR2A, FCGRT, FDX1, FEN1, FERMT2, FGD3, FGD6, FGF2, FGFR1, FGL2, FHL1, FKBP1B, FNBP4, FOXO1, FRMD4B, FSAF1, FST, FUCA1, FXYD5, FYN, FZD3, GAA, GAB1, GAB2, GABARAP, GABARAPL1, GABRA2, GADD45A, GADD45G, GAL, GALK2, GAPVD1, GAS7, GATAD2A, GATB, GBP1, GCH1, GDI2, GEMIN2, GEMIN4, GET1, GGCX, GLUD1, GNA13, GNAI1, GNAI3, GNAO1, GNB2, GNB3, GNG10, GNG12, GNL2, GNL3, GNPTG, GNRH1, GOLGA5, GOLGA7, GOLGB1, GOLM1, GOSR2, GOT1, GOT2, GPAA1, GPBP1L1, GPM6A, GPN3, GPR146, GPR37, GRB10, GRK2, GRK5, GSDMD, GSKIP, GSN, GSTO1, GTF3C4, GXYLT2, GYS1, H1-0, H2AC6, H2AZ1, H2AZ2, H2BC9, H3C11, HACL2, HAT1, HCFC1R1, HDAC5, HDAC8, HDDC2, HDGF, HELLS, HID1, HLA-A, HLA-DRA, HLA-F, HMCES, HMGB3, HMOX1, HNRNPD, HNRNPH3, HNRNPR, HNRNPU, HOMER2, HOXD13, HPSE, HSD17B1, HSD17B6, HSD3B7, HSF1, HSF2, HSF4, HSP90B1, HSPA2, HSPA5, HUWE1, HYAL1, ICA1, IDH3B, IER5, IFI6, IFIH1, IFIT1, IFIT5, IFITM2, IFT122, IGF2BP3, IGF2R, IGFBP7, IL12A, IL17RC, IL1RAPL1, IL6R, IL6ST, IL7R, IMMT, INPP5F, INSIG2, INSR, IPO4, IPO5, IPO8, IQGAP1, IRAK2, IRF7, IRS2, ISG15, ISG20, ISG20L2, ITGA2, ITGA4, ITGB1, ITGB8, ITPKA, IVNS1ABP, JAZF1, JUN, JUNB, KALRN, KAT2B, KCNB2, KCNK1, KCNN4, KHDRBS3, KIAA0586, KIDINS220, KIF23, KIF2A, KIF3B, KIF4A, KLC4, KLF13, KLF4, KLF5, KMT2C, KPNA2, KPNA5, KRAS, KRCC1, LAMA3, LAMA4, LAMP1, LAMP2, LAMTOR5, LATS2, LAYN, LDHA, LDHB, LDLRAP1, LHFPL2, LHX2, LMBRD1, LMNB2, LMO7, LNPEP, LRP8, LRR1, LRRC58, LSM1, LTBP4, LTBR, LUM, LY96, LYN, MAFF, MAG, MAGEF1, MALT1, MAN2A1, MANF, MAP1S, MAP2K3, MAP2K4, MAP3K12, MAP3K13, MAPK14, MAPK8IP1, MAPK8IP3, MAPK9, MAPKAP1, MAPT, MARCKS, MARCKSL1, MARS2, MAST2, MAU2, MBD3, MCL1, MCM2, MCM3, MCM4, MCM6, MCM7, MDFI, MDK, MDM2, MED30, MEF2C, MEIS1, MEPCE, MET, METAP2, METTL27, MGAT4A, MICAL2, MIDN, MINK1, MKNK1, MLX, MLXIP, MMP14, MOAP1, MOBP, MPP7, MRPL10, MRPL20, MRPS12, MT1X, MT2A, MTERF1, MTHFD1L, MTMR2, MTMR6, MTMR9, MTSS2, MTX3, MUTYH, MXD1, MXRA7, MYC, MYDGF, MYH10, MYL12B, MYLK, MYO10, NAA35, NAP1L4, NAV2, NAV3, NBL1, NBN, NCAPG, NCAPH2, NCEH1, NCOA6, NDN, NDUFA10, NDUFA13, NDUFAB1, NDUFB1, NDUFB8, NDUFS4, NECTIN2, NEK6, NEK7, NFATC3, NFE2L2, NFE2L3, NFIB, NFKB2, NFKBIA, NFKBIZ, NFX1, NHEJ1, NIPSNAP1, NKIRAS1, NLGN1, NLK, NMI, NOD1, NOLC1, NOP10, NOTCH2, NPC2, NQO1, NRF1, NRN1, NSD1, NSDHL, NTAN1, NTN1, NUCLEOLIN, NUDT1, NUF2, NUP133, NUP214, NUP88, NUP98, NUSAP1, OARD1, ODC1, OGDH, OGFOD3, OLIG1, OPTN, ORC6, OSBPL1A, P2RX5, P4HA2, P4HB, PAFAH1B1, PAGE1, PAICS, PANK4, PAPOLA, PARP3, PASK, PAX6, PBX2, PC, PCDH1, PCF11, PCGF5, PCLO, PCNA, PCNX2, PCOLCE2, PCSK7, PDCD4, PDE4B, PDGFA, PDGFRA, PDGFRL, PDK4, PDLIM5, PDXK, PEX16, PEX19, PEX3, PFDN5, PFN1, PGK1, PGPEP1, PHB1, PHF14, PHF20, PHLPP1, PI4KA, PICK1, PIGC, PIK3C3, PIK3CB, PIK3R1, PIK3R2, PIK3R3, PIR, PLAAT3, PLAUR, PLD1, PLEK2, PLK1, PLOD2, PLOD3, PLP2, PLPP3, PLXNC1, PMAIP1, PNMA2, PNPT1, POLD4, POLE4, POLR2A, POLR2B, POLR2E, POLR2G, POLR2I, PPAT, PPIA, PPIC, PPOX, PPP1CA, PPP1CB, PPP1CC, PPP1R16A, PPP1R9A, PPP2CB, PPP2R1A, PPP2R5C, PRDX2, PRDX4, PRKACB, PRKCD, PRNP, PROS1, PRPF40A, PRR3, PRRC2A, PRRX1, PRSS35, PRXL2A, PSMB7, PSMC3, PSMD10, PSMD13, PSMD4, PSMD8, PSMD9, PSME2, PSMG1, PSRC1, PTBP1, PTGDS, PTK2B, PTN, PTTG1, PWP2, PXMP4, PYGM, QSOX2, R3HDM1, RAB15, RAB1A, RAB27A, RAB2A, RAB30, RAB3D, RAB40B, RAB5A, RABGAP1, RACK1, RAD51, RAD51B, RAD54L, RAF1, RALA, RALGDS, RAMP1, RAMP2, RANGAP1, RAPGEF2, RASA1, RASSF1, RBFOX2, RCN1, RDH10, REEP4, RELA, RELB, RELCH, RETREG3, REV1, RFC4, RFXANK, RGMB, RGS10, RGS16, RHEB, RHOA, RIF1, RIMS3, RIOK3, RITA1, RMND5A, RNF125, RNF130, RNF138, RNF182, RPA3, RPL12, RPL13A, RPL18, RPL28, RPL37, RPL7A, RPLP0, RPP25, RPRD1B, RPS11, RPS12, RPS19BP1, RPS21, RPS27A, RPS29, RPS5, RPS6KA1, RPS6KA5, RPS6KC1, RPS8, RPSA, RRAS2, RRP7A, RTN3, RTN4, RUBCN, RUNDC1, RUVBL2, S100A16, SACM1L, SALL2, SALL4, SAR1B, SART3, SAT1, SATB1, SBF1, SCAMP4, SCD, SCG5, SCNN1D, SCUBE1, SCUBE3, SDHA, SDHAF3, SDHB, SDHD, SEC22B, SEC23IP, SEC24D, SEC61B, SEC62, SELENOW, SEMA5A, SERPINA5, SERPINB8, SERPINE2, SFPQ, SGO2, SHC1, SHROOM2, SIK2, SKIC8, SKIL, SKP2, SLC10A3, SLC16A3, SLC19A1, SLC19A2, SLC1A5, SLC22A5, SLC25A15, SLC25A30, SLC25A33, SLC25A4, SLC2A6, SLC30A5, SLC30A7, SLC31A2, SLC33A1, SLC35A1, SLC35E2B, SLC35E4, SLC39A14, SLC3A2, SLC43A1, SLC52A2, SLC5A3, SLC6A6, SLC75A1, SLC7A2, SLC7A5, SLC9A1, SMAD4, SMARCA1, SMARCA4, SMARCAD1, SMC4, SMG1, SMOC1, SMOX, SMS, SNAPIN, SNRK, SNRPA1, SNRPB, SNRPD1, SNRPD3, SOAT1, SOD1, SORBS1, SOX10, SOX4, SP4, SPC25, SPP1, SPTLC2, SQLE, SQSTM1, SRC, SRD5A1, SRF, SRGAP1, SRSF1, SSB, ST6GALNAC3, STAG2, STAM, STAM2, STAT1, STAT3, STAU1, STK17A, STK3, STRADA, STRADB, STRBP, STS, STT3A, STUM, STX10, SUCO, SULF2, SULT1A1, SUMO2, SVIL, SYNE2, SYNM, SYT11, SZRD1, TACC1, TADA3, TAF1, TAF12, TAF15, TAF1C, TAF4, TAFA3, TBC1D8, TBL2, TBP, TCEA2, TCEAL1, TCF19, TCF20, TCF7L2, TECPR2, TERT, TFDP1, TFG, TFPI2, TGIF1, TGIF2, THRA, THRB, TIMM17A, TIMM50, TIPIN, TLE4, TLR3, TMED1, TMEM101, TMEM218, TMEM243, TMEM245, TMEM263, TMEM45A, TMEM53, TMEM59, TMEM97, TMEM98, TMSB4X, TMT1B, TNC, TNFAIP3, TNFAIP6, TNFAIP8, TNFRSF10B, TNFRSF12A, TNFRSF25, TNFSF10, TNFSF12, TNFSF13B, TNIP1, TOM1L1, TONSL, TOP2A, TOP6BL, TOPBP1, TP73, TPD52, TPM2, TRAF4, TRAF6, TRAP1, TRIB3, TRIM2, TRIM27, TRIM7, TRIO, TRIP12, TRRAP, TSC1, TSC22D1, TSC22D3, TSG101, TSLIG3A, TSPAN31, TSPAN7, TSPYL2, TTC17, TTC3, TTK, TTLL1, TUBB, TUBB4B, TWF2, TXNIP, TYMP, TYMS, UBA3, UBA5, UBA52, UBAP1, UBE2C, UBE2E1, UBE2I, UBE2Q1, UBE2Q2, UBE2S, UBE4A, UBQLN2, UBTF, UFD1, UFM1, UGDH, UHMK1, UHRF1, UQCC6, UQCRB, USP16, USP47, VAMP1, VDAC1, VHL, VIPAS39, VPS13B, VPS53, WARS1, WASF1, WASL, WDR5, WEE1, WIPF1, WIPI1, WNT3, WSB2, WWC1, WWP2, XAB2, XIAP, XRCC5, XYLB, YES1, YWHAB, YWHAG, ZBTB20, ZBTB38, ZDHHC17, ZEB1, ZEB2, ZFAND2A, ZFP36, ZFP36L1, ZFP36L2, ZFYVE16, ZMIZ2, ZNF146, ZNF165, ZNF22, ZNF263, ZNF281, ZNF326, ZNF343, ZNF346, ZNF550, ZNF586, ZNF593, ZNF704, ZNFX1, ZNRF3, ZSCAN26

Column: NIHMS882515-supplement-Supp_Table_4.xlsx-GSEA_Genesets_Analyzed-GOT2
Caption: to annotate differentially enriched biological pathways (Fig. 2b, c, Extended Data Fig. 4, and **Supplementary Table 4a–f**)
Genes (1166): AASDHPPT, ABCC5, ABCD4, ABCF2, ABHD2, ABI1, ABRAXAS2, ABTB2, ACAD11, ACADM, ACOT1, ACOT2, ACOX1, ACTN1, ACTR2, ACVR1B, ADAM10, ADAMTS1, ADCY7, ADORA2B, AEN, AHCYL2, AIFM1, AIFM2, AK4, AKAP1, AKAP9, AKR7A3, AKT1, ALAD, ALCAM, ALDH3B1, ALDOC, ALG11, ALG13, ALG14, ALG2, ALG3, ALOX15, ALX1, AMIGO2, AMPD3, AMPH, AMT, ANAPC11, ANG, ANK3, ANKRD27, ANKRD50, ANO10, ANP32E, ANXA11, AOC2, AP1G1, AP1S2, AP3D1, AP5S1, APBB2, APH1A, APOBEC3B, APOLD1, APP, AR, ARCN1, ARF4, ARFGAP1, ARHGAP1, ARHGAP27, ARHGEF9, ARID5B, ARLN, ARMC7, ARMC9, ARMCX1, ARNT, ARPP19, ART3, ASB3, ASB7, ATAD2, ATF3, ATF4, ATF5, ATF7IP, ATG12, ATG4B, ATG9B, ATM, ATP10D, ATP2A2, ATP2B1, ATP5F1B, ATP5MF, ATP5PD, ATP6V0B, ATP6V0D1, ATP6V1C1, ATP7A, ATP9A, AURKA, AURKB, AUTS2, AZGP1, B4GALT1, B4GALT6, BAIAP3, BAK1, BAMBI, BANF1, BARD1, BBX, BCL10, BCL6, BCR, BDH2, BHLHE40, BIRC2, BLTP2, BLVRB, BMP1, BMP2, BNIP3, BRAF, BRCA1, BRD1, BTG1, BTG2, BTN2A2, BTRC, BUB1, BYSL, BZW1, C1orf122, C2, CA8, CAB39, CAB39L, CABLES2, CADPS2, CAMK1, CAPG, CAPN5, CAPN7, CASP8, CASP9, CBFB, CBLB, CBX6, CCDC14, CCDC47, CCDC57, CCDC88C, CCNB1, CCNB2, CCNE1, CCNE2, CCNH, CCT6A, CCT8, CD9, CDC23, CDC25A, CDC27, CDC37L1, CDC42BPB, CDC42BPG, CDC42EP1, CDC42EP5, CDC42SE1, CDC45, CDCA3, CDCA4, CDCA7, CDH11, CDH13, CDK1, CDKN1A, CDKN1B, CDR2L, CDT1, CEBPD, CELF2, CENPA, CENPE, CENPH, CENPN, CENPT, CENPU, CEP104, CEP135, CEP164, CEP57, CHCHD10, CHD7, CHD9, CHEK1, CHKA, CHML, CHN1, CHPT1, CHRM3, CHST12, CHSY3, CHTOP, CIRBP, CKAP5, CKS2, CLCN2, CLCN7, CLDN14, CLDN7, CLMN, CLPTM1L, CLTC, CMBL, CNKSR3, COL11A1, COL25A1, COL2A1, COL3A1, COL4A6, COL5A2, COL6A1, COL9A3, COMT, COPE, COPS9, COQ7, COTL1, COX5B, COX7A2L, COX7C, COX8A, CPD, CPEB4, CPNE3, CRACDL, CRADD, CRB3, CREB3L4, CREBBP, CRIP1, CRK, CSAD, CSF1, CSPG4, CSRP1, CST3, CTBP1, CTH, CTNNBIP1, CTSC, CUL2, CX3CL1, CXCR4, CYBRD1, CYP1B1, CYTH1, DAB2, DAD1, DAGLA, DALRD3, DAPK3, DBF4, DBT, DCK, DCP1A, DCT, DDAH1, DDB1, DDX5, DECR1, DEDD2, DENND4A, DEPDC1, DHFR, DHX58, DIAPH3, DLG5, DLGAP5, DMD, DNAJC3, DNM1L, DNM2, DNM3, DOCK4, DPH5, DPM1, DPYSL3, DSCC1, DSG2, DSTN, DTD1, DUS3L, DUSP2, DUSP6, DUT, DYNC1I1, DYNC1I2, DYNLL1, DYRK2, DYRK3, E2F6, ECH1, EDEM1, EDEM2, EFHD2, EFNA1, EI24, EIF2S1, EIF4A1, EIF4A3, EIF4EBP1, EIF4G2, EMD, EML4, EMP1, EMSY, ENDOD1, ENO1, EPHB2, EPHX1, EPS15L1, ERBB3, ERI1, ESPL1, EXOSC6, EXTL2, FABP5, FADS1, FAM107B, FAM111A, FAM174A, FAM89B, FANCM, FAR2, FARSB, FAT1, FBLN1, FBN1, FBP1, FBXL14, FBXO3, FBXO32, FCGR2A, FERMT2, FES, FGF11, FGF12, FGF13, FGF2, FGF7, FHOD1, FIGN, FJX1, FKBP1A, FKBP1B, FKBP3, FLOT1, FMNL2, FMR1, FOSB, FOSL1, FOXO3, FOXRED1, FPGS, FSTL1, FTH1, FTSJ1, FZD5, FZD7, G3BP1, GAB1, GABARAPL2, GAL, GALNT6, GANAB, GAPDH, GBE1, GBP1, GCH1, GCLC, GCNT1, GCSH, GDF10, GEMIN4, GEMIN6, GFER, GIMAP5, GINM1, GINS2, GK, GLRB, GLRX3, GLUL, GMFB, GMPS, GNAI2, GNAL, GNAQ, GNG11, GNG2, GNG4, GOLGA3, GPAA1, GPAM, GPAT4, GPATCH3, GPI, GPM6B, GPR180, GPRC5B, GPX3, GRB2, GRHPR, GRN, GSK3B, GTF2H4, GTF3A, GULP1, GUSB, H1-0, H2AC4, H2AZ1, H2AZ2, H2BC5, H3C8, H4C12, H4C8, H4C9, HADH, HAUS3, HBP1, HDAC4, HDAC5, HDAC6, HDAC8, HDGF, HEATR1, HEBP1, HEXB, HGS, HIGD1A, HIPK2, HIPK3, HIRIP3, HK2, HLA-A, HLA-B, HLA-DPA1, HLA-DRA, HMCES, HMGA1, HMMR, HNRNPA0, HNRNPDL, HNRNPH1, HNRNPU, HOXA11, HPF1, HPS4, HPSE, HR, HS3ST3B1, HSBP1, HSD17B6, HSF4, HSPA1A, HSPA6, HSPB1, IAH1, ID1, ID2, IDH2, IFRD1, IFT80, IGFBP4, IGFBP5, IL18BP, IRAK1, IRF2, IRF4, IRF9, IRS1, ITGA4, ITGA5, ITGAE, ITPKB, ITPRIPL2, JAG2, JMJD6, JUN, KANK1, KAT2A, KCNC4, KCNH2, KCNK2, KCNS3, KDELR3, KDM1B, KDM5B, KHDC4, KIF18B, KIF1B, KIF2C, KIF6, KIT, KLF4, KLF5, KLF9, KLHDC3, KLHL18, KLHL9, KRT10, KRT18, KSR1, KYAT3, LAMA2, LANCL2, LAPTM5, LARGE2, LARP6, LATS2, LBR, LCP1, LDHA, LDLRAP1, LETMD1, LGALS1, LHFPL6, LIG3, LIMA1, LMNA, LMNB1, LOXL2, LPIN2, LRCH4, LRIG1, LRP3, LRP6, LRRN1, LRRN3, LSM4, LTA4H, LTB4R2, LYN, LYPLA2, MACIR, MAF, MAFK, MAGEB2, MAGEH1, MAMDC2, MAML1, MAN2A1, MAP2K7, MAP3K11, MAP3K13, MAP3K2, MAP3K6, MAP4K1, MAPK10, MAPK9, MAPKAP1, MAPKAPK2, MAPRE3, MAST2, MAT2A, MATN2, MAX, MBNL2, MBOAT2, MBP, MBTPS1, MCCC2, MCL1, MCM2, MCM3, MCM5, MCM7, MCOLN3, MCPH1, MDFI, MDP1, MECOM, MED13L, MED14, MEIS1, METAP2, METRN, METTL5, MFAP1, MFF, MGAT2, MGST3, MIA, MID1IP1, MIF4GD, MIS18BP1, MLLT3, MMD, MMP16, MMS22L, MNAT1, MOB4, MORF4L2, MRI1, MRPL12, MRPL15, MRPL17, MRPL21, MRPL4, MRPL41, MRPL50, MSH2, MSH6, MSRB2, MTF2, MTHFD2, MTMR7, MXD3, MXD4, MYBL2, MYC, MYDGF, MYNN, MYO10, MYO1D, MYO5C, N4BP1, N4BP2L1, N4BP2L2, NAA15, NAE1, NAGPA, NAP1L2, NARS1, NBL1, NBPF14, NCAM1, NCAPG, NCAPH2, NCK1, NCOA6, NDC1, NDE1, NDEL1, NDFIP1, NDRG1, NDUFA12, NDUFA13, NDUFAB1, NDUFB2, NDUFB6, NECTIN2, NEO1, NFATC2IP, NFE2L3, NFIA, NFKBIL1, NFX1, NIBAN1, NID2, NINJ2, NIPA1, NME1, NMT2, NNT, NOD1, NOD2, NOLC1, NOP2, NOP58, NPLOC4, NPTN, NQO1, NR0B1, NR2F2, NR4A3, NRBP1, NRBP2, NSD1, NSL1, NUBP1, NUCB2, NUDT4, NUMA1, NUP188, OBI1, ODF2, OPA1, OPHN1, OR51B5, ORC3, OS9, OTUD4, OXCT1, P2RX5, PA2G4, PADI2, PAFAH1B3, PAIP1, PAIP2, PAK1, PARD3, PARP8, PATZ1, PAWR, PC, PCCA, PCMTD1, PDE4B, PDE7B, PDGFRA, PDHA1, PDHB, PDIA3, PDIA6, PDK1, PDP1, PDRG1, PDS5B, PDXDC1, PDZD8, PER2, PES1, PFKFB2, PFKP, PGAM1, PGAP6, PGF, PGRMC1, PHB1, PHGDH, PHIP, PI4KB, PIGF, PIGP, PIK3CA, PIK3CD, PIK3IP1, PIK3R2, PIM1, PLA2G6, PLAC1, PLAGL2, PLAT, PLAUR, PLCD1, PLEKHB1, PLEKHH3, PLK1, PLOD2, PLP1, PLPP3, PLSCR1, PLXND1, PMP22, PNN, PNP, POLE2, POLQ, POLR1D, POLR2B, POLR2F, POLR2H, POLR3A, POLR3E, POMGNT1, PPID, PPIG, PPM1F, PPOX, PPP1R15A, PPP1R15B, PPP1R16B, PPP1R3B, PPP2CA, PPP2R2D, PPP2R5D, PPP3CA, PPP3CB, PPP3R1, PRDM4, PRKACB, PRKAR1A, PRKAR2B, PRKCD, PRKCE, PRKDC, PRMT2IP, PRMT7, PRNP, PRPF19, PRSS12, PSEN1, PSMA4, PSMA5, PSMB4, PSMB8, PSMC4, PSMD1, PSMD10, PSMD11, PSMD5, PSMD9, PSME1, PTBP1, PTGDS, PTGR1, PTK7, PTN, PTP4A1, PTS, PTTG1, PVR, PYGO2, PYM1, QDPR, RAB35, RAB3A, RAB3B, RAB40B, RAB5A, RAB6C, RABGAP1, RACGAP1, RAD1, RAD51D, RAD52, RAD54B, RAF1, RALA, RALGAPA1, RAMP1, RANBP2, RAP1GAP, RAP2B, RAPGEFL1, RASA1, RASSF8, RB1, RBBP4, RBBP6, RBM22, RBM25, RBM4, RCN2, RDH10, RDH11, RECK, RER1, RETREG2, REX1BD, RFC3, RFC5, RGS16, RHOA, RHOC, RHOT2, RIDA, RIGI, RIN2, RINT1, RMDN1, RNASE1, RNASE4, RNASEH1, RNASEH2B, RNF114, RNF126, RNF44, RNPEPL1, RNPS1, RPA1, RPGR, RPL13A, RPL28, RPL29, RPL35, RPL37A, RPL5, RPL7, RPL9, RPLP1, RPS12, RPS13, RPS19BP1, RPS20, RPS23, RPS28, RPS6, RPS6KA3, RPS7, RRM1, RRM2, RRP1B, RUBCN, RUNX1, RUVBL1, RUVBL2, S100A1, S100A4, S100A6, S100B, SAMD4A, SAMD9, SAR1B, SBNO2, SCAMP4, SCAP, SCUBE2, SDC3, SDHA, SDHAF3, SDHB, SDHC, SEC22C, SEC24C, SEC24D, SEC62, SELENBP1, SEMA3B, SEMA3C, SEMA6D, SENP2, SERPINA3, SERPINE2, SERTAD1, SFRP1, SH3BGRL, SH3GL3, SH3GLB2, SHOC2, SHOX2, SHROOM1, SIAE, SIAH2, SIK1, SIK2, SKAP2, SKP2, SLC11A2, SLC12A7, SLC16A3, SLC1A1, SLC1A4, SLC22A4, SLC25A10, SLC25A23, SLC25A28, SLC25A40, SLC25A46, SLC25A5, SLC26A2, SLC29A1, SLC2A1, SLC2A4, SLC33A1, SLC35A2, SLC35H1, SLC38A1, SLC39A1, SLC48A1, SLC7A5, SLCO4A1, SLCO5A1, SLIT2, SMAD3, SMARCD3, SMC1A, SMC3, SMC4, SMOC1, SMOC2, SMPD1, SMPD4, SMTN, SNAPC3, SNRNP27, SNRNP70, SNRPA1, SNRPG, SNU13, SNW1, SNX21, SOCS7, SOD1, SORBS1, SORL1, SOS1, SOX4, SP100, SPA17, SPCS3, SPHK1, SPIN3, SPON1, SPON2, SPOP, SPRY2, SPTLC2, SQSTM1, SRGN, SRSF12, SRSF3, ST3GAL1, STIP1, STT3A, SUCO, TAF1, TAF13, TAF1B, TAF3, TAF4, TAF4B, TAF8, TAGLN, TAP1, TAP2, TAPBP, TARBP1, TAX1BP3, TBC1D10A, TBC1D8, TCF12, TCF25, TEAD1, TFRC, TGFBR1, TGIF1, TGIF2, THBS1, TICAM1, TIMM10, TIMM50, TIMP1, TK1, TKT, TKTL1, TLE1, TLE3, TLE4, TLE5, TLN1, TLN2, TLR6, TM4SF1, TMED10, TMEM101, TMEM106C, TMEM11, TMEM144, TMEM185B, TMEM187, TMEM38B, TMEM45A, TMEM50A, TMEM65, TNFAIP8, TNFRSF10B, TNIK, TNS1, TNS3, TOB1, TOMM22, TONSL, TOP2A, TOPORS, TP53, TP53I13, TPCN1, TPM1, TPP1, TPX2, TRA2A, TRAFD1, TRAK2, TRAM1, TRIB2, TRIB3, TRIM23, TRIM28, TRIM33, TRIM47, TRIM7, TRIM9, TSC1, TSC22D3, TSG101, TSPAN13, TUT4, TXNRD1, TXNRD3, TYRO3, UBA52, UBB, UBE2B, UBE2E3, UBE2G1, UBE2I, UBE2L3, UBE2N, UBE2O, UBE2T, UBR4, UBXN6, UCHL5, UCK2, UCKL1, UCP2, UGDH, UGGT1, UGT8, UNG, UPP1, UQCRC1, USP11, USP3, USP6NL, VAMP5, VCPIP1, VLDLR, VPS13A, VPS45, VPS4A, WARS2, WASF2, WDR1, WDR47, WDR54, WDR70, WFDC1, WIPF1, WNK1, WRNIP1, WSB1, WSCD1, XPO1, XYLT1, YBX2, YBX3, YKT6, YWHAB, YWHAH, ZBTB1, ZBTB24, ZC3H12C, ZFP36, ZFP36L1, ZFYVE1, ZFYVE9, ZKSCAN1, ZMYND11, ZNF136, ZNF217, ZNF263, ZNF350, ZNF365, ZNF439, ZNF667, ZNF703, ZNF808, ZNF814, ZSWIM8, ZWILCH
